Paper: PMC11804729
Gene lists read by software from the paper's tables and supplementary files (Rummagene). Names were converted to human gene symbols, whatever the organism studied; row order is not kept.

Column: mmc1.pdf-3-SELENOPEpi_8_SPINK4
Genes (30): APOL1, CA9, CCNB1, CDK1, CDKN3, CXCL11, DMBT1, DUOX2, FABP1, H2AZ1, H4C3, HMGB2, IDO1, IFIT2, IFIT3, ISG15, ITLN1, KRT19, NUSAP1, PHGR1, PSCA, RARRES1, S100A4, SPINK1, SPRR1B, TNFSF10, TOP2A, UBE2C, VNN1, WARS1
